Paper: PMC11054113
Gene lists read by software from the paper's tables and supplementary files (Rummagene). Names were converted to human gene symbols, whatever the organism studied; row order is not kept.

Column: pharmaceuticals-17-00430.nxml-Table_1-Gene
Genes (5): ACTB CAT GSR SOD1 SOD2
